Paper: PMC7031381
Gene lists read by software from the paper's tables and supplementary files (Rummagene). Names were converted to human gene symbols, whatever the organism studied; row order is not kept.

Column: 41467_2020_14562_MOESM5_ESM.xlsx-Important_genes-Supplementary_Data_2
Caption: a high ‘variable importance’ of random forests and their interacting partners in the protein interactome**2**  Supplementary Data 2
Genes (737): STAM2 PSMD4 SIAH1 TNN ATRAID CATSPER1 SH2D1A NPAS3 PRKCG CARNS1 PTK2 MED4 ZPR1 SUMO1 CALM1 USP53 NELFCD PIK3R2 CSMD1 SELENOP PTGDS MED21 SPCS2 SH3BP5 MAPK3 DEUP1 TLN1 TMPRSS15 CEP76 MUC12 PLXNA4 NEDD4 DNM2 CALCOCO2 SOS1 CDK19 DYRK1B PCDH11X ADAMTS4 ZMAT3 SUN2 UGP2 PTPN6 OR2M3 EZR MAPK14 CNOT4 SYNGAP1 NRG1 NRXN1 REPS1 UBC LRRC4C HSPA4 HBEGF SVEP1 ERBIN CBX5 PRG2 GABARAPL2 SLC35E1 MED14 ASH2L MED8 PRKACA MYBPC2 UCHL5 SREBF1 USP13 VWA8 TK1 SI SYT13 SRI SNX4 PTPN12 TAOK1 PRDX4 PLG ZNRD2 TAF6 SQSTM1 MED15 MAPKBP1 SMAD7 EEA1 PDLIM5 CDK5R1 HGS MAPK8IP1 SRRM2 PREX2 CABIN1 TJP1 USP8 CLIP4 DNAH5 SDK2 SNX2 KDR RAPGEF4 NRG3 SH2D3A PRKCA SMARCA4 ITSN2 STRADB AGR2 SH2B3 KRTAP4-12 RXRB RPS6KA6 APOBEC3C ABLIM2 LGALS3 ITGB2 SYK SPTB CORIN LRSAM1 PKHD1L1 VPS45 FGG JPH1 ERBB3 PIN1 PRKAR1B SS18L1 CACHD1 SH3GLB1 FNDC3B WIPI2 SOCS1 SKIL UBE2V2 CALR STN1 POLR2E AHNAK2 LUM THRA PLAT LRIG1 SHC1 MED9 WDR77 NDN MYOZ1 GTF2A1 KRTAP4-2 VCAN KCND2 ARFGAP1 OR2T6 PPP5C F13B PSEN1 RUSC2 KRTAP9-2 MACF1 PLSCR1 PLCG2 SPRY2 RGS16 TMTC1 PTPRB TP53 AKAP6 VEGFC USP22 MUC19 EXOC1 HCN3 DYSF RAMAC DOCK9 MUC16 TCAP ITGB1BP2 TPI1 GAB1 FAH DLG3 PARD3 PDZD11 DDR2 ANHX FBLN2 SMAD2 SMARCC2 TNS4 IFT54 CCNB1IP1 BIN1 SORBS2 SPTBN1 ANKRD1 PPL PDGFRB JAK2 MAPKAP1 ENPP2 STATH TNFAIP6 MMP14 OBSCN KHDRBS2 RYR3 COL6A6 SEPSECS PHGDH MAGEC1 MAP3K4 CANX ROBO3 NFYC ERBB2 SIPA1L2 KIAA1549 EZH2 ADGRL3 QKI ANKS1B ZMIZ1 INPPL1 SREK1 NANOG EXT2 SVIL MBL2 HSPA8 WDFY4 FBXL22 SRRM1 DCHS2 EREG THSD7B ZMIZ2 AMOT SRC PSMA7 CERT1 CEP63 PDK3 CNTNAP5 CLTC RYR2 SMARCD1 MED13 MED1 STAT3 POMP STAT2 DNAH11 DTNBP1 PRKD2 TRIP6 CEP290 AKAP12 LRRK2 TAOK2 PPARG OAZ1 HOOK2 TNIK NRK NDFIP2 FAM193A MEGF6 MAST2 MYO7A SORBS3 OLFM1 HCN4 MEP1A TPM1 TMEM45B HDAC6 ROS1 MYOZ2 UNC5D PTPRS WIPF3 OXR1 TP73 TET2 PRCC USH2A STK11 LGALS1 MAZ ASTN1 PTK6 ZFHX4 DISC1 RXRA LIPC CALCR BGN PPIB IRS4 STAT5B HNRNPK NLGN3 PRKAR1A ARID1B NABP1 LSM3 MATN2 CNOT8 MAST4 SHC3 NCK2 MED16 CNOT7 MYOM1 SLC9D1 ARL16 LRP6 GFI1B NCAM1 TNR TRIM23 GNAO1 OBSL1 SLK PRDX1 PLD2 ABI1 KRTAP5-9 KASH5 WAS RIN2 CBLC SH3GL2 RPS6KA2 MFAP2 OTUD4 PCNA TNK2 NDFIP1 GIMAP1 MYOT SP1 FBN2 FAM117B TGFA SYN1 BANP CEP192 PTPN11 MED27 VAV3 SRF ITGB4 PTK2B MED17 RBMY1F DGKI DNAJB6 PIK3C2B TPO PTEN TMOD1 DLG2 STIP1 TRIM28 SDC2 RASA1 TAT PLCB2 PTPN1 RYK PIDD1 TBC1D30 WDR5 RAMACL ZBTB33 PRR3 MYO18B COPS6 MAGOHB MED20 MMP8 TOPBP1 COL11A1 VTN TERF1 ZSCAN32 RP1L1 MGAM APBA3 NDEL1 CDC5L MYCBP2 MOB4 SMARCC1 RPL13 ZMYND8 MYC PBRM1 ADAMTS20 KRTAP10-3 CTNNB1 TERF2 SH3KBP1 C10orf71 SGSM2 PTPRC SH2D2A CDH4 GRB14 WDR20 HSPA1A RPS6KA3 SLCO1A2 MPHOSPH6 ABCA13 XRCC4 TMEM160 USP7 FN1 DOK6 STAT1 SNX1 VAV1 RAB3A RIPK1 PFAS PAK2 NUDT4 PCDH15 KRTAP10-8 TENM4 SMAD9 KRTAP10-9 ZC3H13 RAC2 BCCIP DCTN1 RBPMS ANKS1A SPARCL1 EPB41L3 PRKCD EBF4 C1QTNF9 FKBP8 CCNDBP1 GRB2 TXNL4B UBASH3B GUCY2F HOMEZ CEP55 MED26 TRRAP UFD1 ZNF208 CELSR3 RAP1GDS1 SIPA1L1 MYOZ3 ZNF8 PTN PSMD13 SMARCB1 TENT5A SIGMAR1 CTNND1 RNF167 LRP8 PIK3R3 GREB1 PDCD6IP FAM135B UBE2I NUMBL RBX1 HSP90AA1 MAST1 UBQLN4 ATF7IP MAP1LC3A AP1B1 WNK1 TAB2 MED28 TINF2 SNAPIN CEP70 MAP1LC3B EPB42 HIPK3 SEMA6D MED29 PAXIP1 PGAM5 SOX6 EFHC1 LRRTM4 IGF1R UQCC1 SASS6 SMAD3 TEX11 MAPK8IP2 PIN4 UNC80 NBPF10 NAA38 SS18 SLA PPARGC1A SHC2 MED19 EPS8 XDH TRPC1 MATR3 ITGB1 STAT5A KRT40 TMOD4 NEK9 ZRANB1 UBASH3A FES SH2B1 ZAP70 HEXIM1 CNOT2 MED25 LDLR TAF9 DGAT1 TAF1 KRTAP10-1 CLNK TADA2A ZNF490 RASSF5 NEDD8 MED6 SMARCE1 MAP3K12 HDAC4 KLHL3 ITGA6 SOCS3 USP11 USH1C HSPB1 MYOC GLRX5 TTR DOK4 PDZD2 SSX2 AKTIP MUC17 MED24 DNAH6 KY STUB1 TBP FGA HSP90AB1 SCN10A YWHAZ CYTH2 PPP3CC MAP2K4 RCOR1 LRRC7 FKBP4 APBB3 ESR1 XIRP2 SEC61B L1CAM EFEMP2 GAPDH MED31 ANKRD30B TRA OTUD1 MED30 LRP1B PHLDB2 USP25 ABHD17A TRA2B CDH18 OSBPL10 DPP6 DNM1 NUMB RAC1 OPTN TRIM63 ADAMTS12 TRIP4 IRS1 APPL1 LCT SH3YL1 UBE2O USP45 PIK3R1 KCNB2 SCAMP3 MAPK6 PYDC2 TP53RK USF1 ATXN7 HTT HCN2 ERRFI1 PLCG1 KRT18 FSIP2 ZMYND11 SEC61A1 GRB10 HYDIN DST IKBKG MTUS2 PTPN2 FBP1 DHX9 OR5B17 TRIM54 CDK5 MDFI GABARAP MORC1 MYO16 KLHL41 MAGI3 HSP90B1 TSC22D4 MUC1 PAPPA2 NHERF2 CACNB3 TCF3 ARHGAP30 TTN UROD NXPH1 ZEB1 PRUNE2 NRXN2 HSPA12A PLD1 BLTP1 VDR PRKD1 VPS13D SNX6 GPM6B BRINP3 PCBD1 MEGF10 MAP4K1 BEND7 SGCD PDIA4 RNF2 SUPT3H UCHL1 GOT1 SMYD3 SF1 REL YWHAH TAF10 XRN1 NUDT21 DLG1 SYNJ1 VAPA ANKRD28 EPS15 VAV2 FER MASP2 STXBP3 NCK1 MTTP MED23 DNAH9 MED18 SMARCD2 NRXN3 SH3BGRL MTSS1 YWHAQ MAPRE1 CLSTN1 RBM45 KRTAP9-4 CALM3 MED22 SLCO6A1 TENM3 SH3BGRL3 GABRG1 JUP LAMP1 PTPRJ UBE2D2 DPP3 MDH1 SERPING1 EPHA6 WDR82 VLDLR AP2A2 SIRT1 MAP3K14 SOS2 TULP3 MYOM2 FYN FNDC1 ASTN2 SGCG WDR83 OR2M2 DNAJB5 SFN EPN1 DOK5

Column: 41467_2020_14562_MOESM6_ESM.xlsx-important_genes-Supplementary_Data_3
Caption: random forests and their interacting partners in the protein interactome27–29 (Supplementary Data 2 and **3**)  Supplementary Data 3
Genes (917): ST14 UCHL5 KRTAP10-7 CLNK MAP3K14 TTN MAP3K1 TBC1D17 KRTAP10-9 NME2 STEAP4 KRTAP9-2 STAT5A UBQLN2 MAPK8IP1 PAICS KCNQ5 TCERG1 PPP2R5A TPM1 OR52N4 ABCA13 IFT54 HBEGF PIK3R1 SOS1 MUC16 INPPL1 MAP2K1 DAZAP2 MEOX2 MVB12B FER1L6 UBASH3B SDK1 COL11A1 IRS2 MAP4K1 OR4C3 DTNB MYC NHERF1 ATPAF2 RP1 TPI1 CRKL SYNGAP1 PPBP FN1 SELL SKAP1 TMOD4 CSMD1 KRTAP10-5 YWHAE ZC3H12A DNAH3 CCDC57 MAGEA11 PICK1 YTHDC1 BGN KANK2 PTPRO ERBB3 LRP1B SMARCB1 MET RBM48 RAB3A UNC13C POLR2M GRB14 ARHGEF10L HFM1 TIAM1 LNX1 RICTOR C1QTNF9 CR2 CCDC88A OR9A4 MAGI3 NOS1AP TNS4 HGS CCDC39 GOT1 SRSF1 KRT32 ZPR1 CD79A KRT31 PIK3R3 PREX2 SOD1 PID1 PTPN11 SFN GSE1 FSIP2 SH2D1A FKBP4 TRIM13 MUC4 USH1C CTNNAL1 SPHKAP SCN11A KDM5B GK SH2B2 MMP14 HAUS1 CNTNAP4 AGTRAP SVIL EFEMP2 NUFIP2 STARD9 DSCAML1 LDLR KCNB2 SLC8A1 AP3B1 BTBD10 FAH VWF THBS1 PARD3 KRTAP10-3 DNMBP TBCEL LUC7L2 ERBB2 POM121 RNF43 KIAA0408 EPS8 MAP3K5 THAP1 PLD2 MC4R PPP1R1B RCHY1 TULP3 NRG1 APBA3 RNF130 CIB3 TBK1 TOX2 FRS2 ZNF74 SLAMF1 SCNN1B PKP4 PTPN12 DNAH2 TENT5C TEC PCNA ARL6IP1 EEA1 CERS4 CPNE2 OLFM1 UBE2C HAP1 PTPRC ISG20L2 LRIG1 KCTD6 PDIA4 OAZ1 RAP1GDS1 RNPS1 EIF3I PPP2R1A GREB1 FURIN RAC1 YAP1 HOMEZ NNT TEK GABARAPL2 TGFBR2 TRIM39 LRPAP1 YWHAG NR1H2 ROS1 TGFB1 S100A4 SGSM2 PTPN6 ABCB11 SMAD2 CHL1 DISC1 CAPZA3 CNTNAP2 CDH12 STIP1 PHGDH HSPA4 TXNDC11 EPHA6 PACSIN2 ATP10B CD81 NUMB MRAS SPCS2 UBE2I TBPL1 CFI SVEP1 SIN3B SEC61B RUFY4 MAPK8IP2 RYR3 GRIN3B TECR SEMA4D FMN2 HTRA1 TSC22D4 PRKCD GPATCH11 ASH2L ZNF496 GAPDH ANKS1A UBE2V2 TGFBR1 HCN3 SPRY2 CBLC MARK4 CMTM5 EXOC6 EFHC1 UBAC1 SAT1 KRT25 OLFM2 NEU4 ARR3 PROS1 OR4K5 UBQLN4 TRIP13 PCBD1 ATP23 SUMO1 LEPROTL1 HDAC1 KCNRG SIX1 PRKD1 SEC61A1 NDFIP1 UBASH3A KCTD13 MUC1 KIF2B SWAP70 TEX11 PPL VAV2 MALL SIRT1 KNG1 PRPF40A WWC1 HSP90B1 FIS1 TG CNTN4 SNAPIN NEK9 HEXIM1 LCE3C SPART YWHAH PLAUR IFT140 NDFIP2 TBP TGFA MAP3K8 OBSCN PDZD2 VAPA HSP90AB1 WDR82 GDE1 UNC119 SUMO3 CFAP46 CANX PRDX1 MAPK1 SDCBP KPNA2 BMPER RUSC2 SMNDC1 SDC2 SF1 SCN9A RBMX ADAM7 AKTIP LRP2BP BUB1B NCK2 XK SRC PLG SPARCL1 NID1 PTPRF HTT SERPINA5 VAV1 HCN2 XIRP1 PSMA7 PPP2CA USP15 ABLIM2 RBL1 TIE1 USH2A STAT1 SYNCRIP IL16 GRIK5 TCAP SERPINE1 ATXN7 SGMS2 DNAH8 KY PACSIN3 TIPRL MOB4 APC IGSF5 MYO18B PTGDS MMP2 SHC3 ADAMTS18 U2AF1 STK39 PRMT6 HGFAC LIPC ZAP70 KCTD1 OSBPL10 DOK6 PSMD13 EXOC1 ADAM33 IRS4 SNX5 RAP1GAP FKBP8 KDR JPH1 THSD7B WWOX POT1 SMURF1 NAGK ITGB1BP1 PLAT GRB2 CTNNB1 PIAS3 SLC25A6 SUN2 SF3B5 PROC SORCS3 RIBC2 TANK CXCL5 SYNJ2BP KIF23 TRPV4 PDCD6IP MACF1 HCN4 DTNA DSCAM SLC9D1 PTPRJ AKAP12 MAPK14 NEDD4 TLN1 TSPYL4 SH2B3 PPP6R3 ATP2C2 APBB3 YWHAQ UNC13D ERRFI1 BLTP1 SACK1H YWHAZ PTK2 PLSCR1 DCN TK1 SH3KBP1 MBL2 SPEG MEGF6 SOCS1 FER EPB41L3 BRINP2 TOR1A RAPGEF3 COL4A4 VAV3 PRKAR1A CAPN6 ARFGAP1 SULF1 ADAMTS20 SUV39H1 PPP6R2 SPARC SH2D2A LCLAT1 VAC14 SHROOM3 NCOA6 SH3BGRL3 USF1 DOK4 PRKACA KRTAP10-1 EXOSC1 DNAH17 SGK1 MAGI1 MPRIP MAST2 RASA1 CD79B RBM17 WBP4 VDR MDK PRCC REL ST3GAL1 KRT40 CUBN GIT1 PTPRS ITGB1BP2 HSPA8 ZBTB44 PLAU PKHD1 GNAI2 UROD SOCS3 STXBP5L SLC25A31 PTPN1 PRMT1 PISD MAL2 EEF1G HRAS FNDC3B POLR1H NEDD8 PIGY MYOM1 TXN DNAH7 MATN2 SCN10A EREG UHRF2 ARRB1 SORBS1 CD22 TANGO6 FYN RBBP5 PIN1 RNF31 PPP6R1 PRKDC OPTN STAT3 ADGRL3 DOCK9 GRIK2 KATNIP NID2 SNTA1 TSGA10 HSP90AA1 SNRNP40 RHEB PDGFRB AMOT PIN4 SMAD3 SCAPER UBXN1 PAM SNTG1 PIK3R2 CATSPER1 GRB10 STRN4 FAM135B SLC38A1 PDIA2 RAP1A SELENOP RIPK1 TRIM23 TRIM60 ST13 ADGRV1 SNX17 ZBTB16 XIRP2 LAMP1 PPFIBP1 OR2M7 TPO JAK2 EPB41 KCNJ4 PRDX4 TMC7 LNX2 C2orf78 PRKCA NEDD4L SSRP1 LGALS1 OBSL1 GRM8 PTK6 SLC34A2 MAST1 PRELP SH3GL2 UCHL1 ITGB1 KCNJ12 SMN2 TEAD1 TWSG1 ZBTB8A DIABLO DNM1 SYK WAS JAK1 CATSPERD CAMK1D SLA MORC1 RDH11 ARRB2 SI GIMAP6 LXN SNX1 SNAPC5 PTPRK H2AX RNF11 VCP SMN1 ATP8B4 IGSF21 SHC2 ANKRD28 VLDLR EPS15 TLE4 ATP8A1 COL13A1 SOBP CACNA2D3 TIAM2 NUMBL ZBTB26 FRAS1 TENT5A CEP55 PRKCE TENM2 KCNC1 PLCH1 PDGFB DNAH6 PRKAR1B JUP GAS7 AFF4 LSM3 SCN3A SLC5A8 UBXN7 SKIL SF3B4 CD1C TUBA1A DNAH11 PSEN1 MYOD1 LGALS14 IFITM1 AP2M1 SPTBN4 CNTN1 LDAF1 TUBGCP4 USP3 POLR3C MAG AP1M1 APPL1 TOPORS PTPRG TGFBI DYSF CLINT1 EPN1 MTTP LRP6 RAD51AP2 PACSIN1 NOS3 ITGA2 CLTC TP53RK ATP6V1G1 FXR1 SYNE1 SNX4 UACA SNX6 IGFBP3 MCTP2 SGF29 NINL TESC GRID2IP KLHL41 SCAMP3 HSPA1A NRG2 MDH1 DTNBP1 CXCL6 TRIM2 SEC22A ESR1 POMP PSMD4 SMAD1 RABAC1 SNX2 SEPSECS TJP1 TERF2 TNRC18 TENM4 PKHD1L1 SHC1 STUB1 FES CLIP4 UGP2 RPS6KA5 CENPU SMARCA4 CLGN TIFA ZNF780B NBEAL2 VPS13D ADAMTSL4 NDEL1 PDK3 MAPK3 SH3GLB1 LRRN3 CDH18 LRP8 GP1BA PPP5C ZMIZ1 POMZP3 TAB2 ANKRD1 MRFAP1L1 EXT2 SCNN1A NCAM1 FAAH2 PTPRT NUP54 SLC26A5 EGFR PKD1 NKG7 SMAD4 STK16 KRTAP10-8 UBC BANP ZNF813 LYN SH2D3A ACY3 SOS2 RGS16 ALKBH3 OR4M2 SRF TNIK MAGEB18 GPM6B TRIM63 TTI1 ITSN1 TNK2 PTPN4 NECAP2 NUDT14 PARD6G TERF2IP AHNAK2 FAM124A SORBS2 RNF167 DCHS2 LDLRAP1 ADAM28 PGM5 LGALS3 TRPC7 SF3B6 SCN2A PAFAH1B1 SDC1 PTK2B PPIB COL7A1 GFI1B STRADB MEP1A NOSIP PCDHB12 DNAH5 GAB1 RAF1 MATR3 C1QTNF1 STAC2 GOPC USP22 KHDRBS1 ATP13A2 KRTAP4-12 EZR CPXM2 NOSTRIN MYOM2 CALR ITCH PSEN2 RPAIN ESYT3 MLH1 SCGB1A1 CDC37 DHX58 RNF41 SF3B2 NDST3 RBP1 PCLO LRSAM1 NTAQ1 PLCG2 RYK USP8 PTN PAXIP1 GLRX3 CD9 SENP2 SH3BGRL HGF PAK2 RNF32 CD82 MXRA5 SLC24A3 PIK3C2B SUMO2 SPTBN2 COL5A2 TERF1 WWP1 SNTB1 IRS1 MYBPC2 ODAD1 MAPK6 YWHAB PLCG1 PPP1R13B TRAF2 XPC IMMT NDN ZFHX4 CALCR PCDHGB4 HDAC6 PTPRB DNAH10 PYHIN1 TSC22D1 SNTB2 KLKB1 ZBTB43 MYCBP2 DNAJB6 IRF7 UMPS INSRR PTPA TECPR1 PXN ATRAID FAM9B TMOD1 ATF7IP AP1M2 TESK1 UBE2U SNIP1 KRTAP4-2 STAM2 CRYAB GABARAP PTPN2 RIN2 NAALADL2 TOPAZ1 PI4K2A AGTPBP1 TXN2 PPP2CB COXFA4L2 ZNRD2 METTL21A MBD3 SLC7A2 IGF1R CCDC146 MACC1 MAD2L1 PCDHB15 CEP63 CEP76 MAP3K12 NCK1 PCDHAC2 MYOF MEA1 SNRPB PTPRCAP STAT5B CYTH2 SH2B1 TOP1 VN1R2 DUOX2 PCDHB5 DNAJB5 DOK5 GRIP1 RAB27A NTHL1 ANKS1B TRIP12 RNF10 HDAC3
